Source: Rummagene, which extracts columns of genes from supplementary tables. Genes are given as human symbols even where the study used another organism, and not in the table's order.

Genes (11): CASP9, CASP3, PPARG, MDM2, TLR4, EGFR, MYC, PTGS2, BCL2, TP53, SERPINE1
Column: 11033_2025_Article_11054.nxml-Table_2-Primer_name

Paper: PMC12553605
